Gene lists read by software from the paper's tables and supplementary files (Rummagene). Names were converted to human gene symbols, whatever the organism studied; row order is not kept.

Genes (1143): CD1E, TPP1, SAA1, KRT18, IFNLR1, CD44, CFTR, RPA1, ICOSLG, SDC1, DUSP10, ZNF410, FAH, MUC2, TGFB2, ARSA, PRKCD, HELLS, CD1B, FOXO3, NECTIN4, CXCL10, CCR8, HPRT1, BET1L, BRCA2, MARK2, GSTM1, RFX1, CIRBP, EGF, TLR5, RC3H1, ZYG11B, ARMC9, LGALS8, PMS2, LCN1, JMJD6, POLR2B, CYP2E1, MGST3, KLRD1, TFDP2, SPTAN1, SLC5A1, BOLL, PSMA2, TMEM70, MAF, IDUA, XIAP, RAB4A, FANCI, IL4, CXCR5, LMO2, NCAM1, ITGAL, NPHP3, PDGFRA, MB, MMP8, LILRB1, NDRG1, HADHB, SYTL1, FOXP3, HDAC2, TOE1, PLA2G6, TNFRSF13C, SLC2A1, ATF2, TXN, BCL11B, STAT5B, TARDBP, CFHR1, EML4, DCTN2, DUSP1, PPT1, TOR1A, TGFB1, LMX1B, EPX, CEBPB, TIMP3, EXTL3, DDX1, F2R, IL7, PRKDC, ERCC6, AREG, MACROH2A2, NOG, AGMAT, REL, FGR, BLM, ISLR, MME, SLC16A1, TERF1, GALNS, ZNF683, CYP2D6, SIRT3, DNASE1, CACNA1D, CCL17, TXK, MYC, CD38, HLA-DQA1, MALT1, TAPBP, HAX1, HSP90AB1, HPGDS, RAG2, CD27, OPRK1, VIPR1, CHEK1, BPI, H2AC20, CACNA2D1, TNFRSF4, MYCL, ERN1, SCNN1G, PTGES3, HAVCR1, ARL2BP, LYN, ACTN4, CORO1A, HBB, CACNB2, PTEN, IFNA2, IL21R, MAPK3, MSMB, MAPKAPK2, MAOB, SARM1, LY9, CXCL9, IL33, CD36, NPSR1, TAP1, ITGB3, SPAST, TBX21, NR3C1, MYH7, CD3E, WASF2, MAPK1, PTGER3, IL18R1, CIITA, FCGR3B, ZMPSTE24, TNNT2, IREB2, IRF1, GSR, HRH2, RPL22, GALE, DDX50, FGFR1, CARMIL2, COQ8B, OCRL, MGMT, ELN, FHL2, XRCC4, PML, CTSD, MUC5B, GAPDH, STK11, PRTN3, DNMT1, PLK1, OTC, NOTCH1, C1QA, PRDM2, ACTN2, IL7R, B2M, MARCKS, MYH9, LRPPRC, LMNA, LTA4H, GATA2, NPHS1, SLC46A3, DHPS, RNASEL, MUC1, IFNB1, S100A9, TP53, IL4R, FCRL6, WT1, CAMK2D, ACAT1, LACTB, AR, ICAM3, SGSH, BAP1, PPP1R15A, SLAMF7, TP53BP1, HSPG2, LTA, TOP2A, EHMT2, NPHS2, SRC, H2AC11, MPL, PTPN22, SELL, NAGLU, DPP4, PPP4C, GNPTAB, MEIS1, HDAC1, ITGAX, KITLG, GSTP1, INS, EPHA2, MTHFD1, HSFX1, CDC25C, RUMY1, VIP, ITGB2, RAD51, SMOC1, DEFB4A, NEU1, PIM1, NPPB, FEN1, NRAS, HBEGF, ATF6, IKBKE, PLCG2, TTC7A, CCR6, RBM15, MYCN, CSMD1, NID1, PLEKHO1, ANXA5, SOX2, TRIM54, COQ2, WAS, CDIPT, TRPV1, DKC1, SCNN1B, FOXN2, U2AF1, CDC25A, SMARCA5, H2AX, NOS2, NFKB2, ZBTB38, IFI44L, MTOR, TRIM63, PNKP, CCL5, RNASE3, PRB2, DOP1A, TNFSF13B, BPIFB6, MUC3A, HSPB1, COL2A1, GLA, ITGAV, FCER2, DEFA1, SGK1, TYK2, EPCAM, IFNG, SYK, CD1A, COL4A1, CFH, PTCH1, MMP1, ATF3, RMI2, AK2, SORT1, FCN3, ATP4A, SFTPC, OCIAD2, BYSL, IDS, IGF2R, PRDM1, STK4, VCAM1, PNPLA2, EDN1, CNR1, ITGAM, ISG20, NFKB1, AICDA, EPHX1, CTSG, KDM1A, AP2A2, SEC23B, SERPINE1, BMP6, IL18, CD86, IL26, PITRM1, SDHB, RAD51C, STAT5A, HFE, SFTPA1, WDR5, CD80, CSN1S1, PNP, SH2D1A, DGKE, PIK3CG, LAMA3, COL4A4, IL1RN, CD48, PMP2, CCL20, UBE2N, FLVCR1, MUC5AC, PSMA7, RAD50, FCGR3A, TUG1, CD4, EIF2B3, HSPA4, EGFR, MMP9, SERPINA6, AIM2, DNAI2, TLL1, TARBP1, TNFRSF9, PODXL, FGF2, PTGS1, VEGFA, GRP, COPA, TENT5C, CRP, CHID1, HOXD13, LRBA, MTHFR, AKT3, LIG3, FANCD2, ATP5F1D, DEFA5, IFI6, NCF2, TOP3A, LIG1, EXO1, SERPINB4, H2AC17, SOD1, THY1, GATA3, TPI1, TKT, ADAR, DNAH11, CHMP2B, TTR, IGK, NOMO1, ADAM17, N4BP2L2, TRAPPC3, ABHD17A, COPB2, TNFSF4, PDGFRB, TMPRSS15, ACBD3, CFP, MT-ND1, APP, LIF, CXCR4, RAD17, KIAA0319L, MAP2K4, IKZF1, AHR, SOD2, DNAAF2, MUC7, TNFRSF14, EVI5, ADAM33, CCL24, CFHR5, ITPKB, ANXA2, GLB1, MARK3, BRCA1, NOD2, CD79B, PSMC4, TFF3, MPO, TFAP2A, ACTC1, HLA-B, KLF6, CXCR3, PSMB9, ACE2, STAT1, HLA-DRB5, TLR7, TNFRSF10B, SPAG1, CD14, IL2RG, ENO2, RMI1, AKT1, CD70, LAMA5, CD1D, LAT, TSPAN4, FCGR2B, ANK2, ICAM2, SERPING1, CDK1, NQO1, LALBA, SYNJ2BP, PTGDR, TPSAB1, PPIH, MMP13, CTPS1, LAS1L, TOPBP1, CXCL1, TCL1A, KIF1B, LCP2, PLA2G2A, FAHD1, TAC1, FCGR1A, UQCRH, STX11, CFHR3, FLT3LG, ACE, PHF13, BLNK, BAK1, CCL4, AGK, CD28, GZMB, G6PD, OMP, LGR5, RPN2, SMARCA2, KNG1, TPSB2, FYN, ACTR2, ALOX15, KPNA2, MARCHF8, VWF, MCL1, OR14I1, CDKN1A, RFXAP, PLCG1, CHRNA7, DAPK1, LDB3, RORC, CP, CMPK2, MAGT1, GM2A, STX5, TLR3, CDKN2A, POLD1, ZNFX1, HOXC6, METAP1, CASP3, TBCB, IFT81, TNFRSF13B, GBA1, LCP1, CXCR2, F2RL1, BRF1, RNF128, EFS, MYLK, FUT3, TLR2, ABL2, SH2D3C, CCR3, NOMO3, PDIA3, TMPRSS9, AKAP9, CD5, HSFX2, AGRN, ALMS1, LIG4, ITCH, RPA2, SELENON, RBBP8, GSN, NHEJ1, TRAF6, H2AC12, SMPD1, ABCA3, KRT19, TBX6, EIF2S1, BATF3, ATG5, GZMA, FXN, GTF3C2, H2AC14, SERPINB1, STIM1, CCT4, ETS1, PLEK, F11R, PIK3CA, MUC4, STT3B, SCGB1A1, HESX1, PI3, PABPC4, FAS, CYP2R1, HLA-A, PECAM1, ORC1, REN, CCL22, CD2AP, AHSG, SUZ12, PPIB, PRKAR1A, SLC20A2, IL15, RNF115, GFI1, MGP, GZMK, GLI2, MRE11, IL1B, PROM1, SNAP47, MKI67, SAA4, B3GAT1, IL5, LTAP1, NCOA5, MANBA, CD3D, TNFSF13, RASSF1, LTF, ELANE, CRAT, TOMM40, SLC17A5, KLRK1, BTF3, CCL26, ALK, TGM2, CDHR3, TNFRSF8, EBNA1BP2, IFI44, CWC15, AIRE, AHCY, BCL10, F2, ANPEP, C4B, NLRC4, SNAPIN, ATR, NPY, NBN, IL17A, UROD, RSRP1, TGFB3, FCRLA, CDCA7L, SHH, GK, EZR, IFNAR2-IL10RB, MSH3, PRG2, MYSM1, CD3G, PSAP, SMC1A, BDNF, BMX, PGM3, SERAC1, IL33R, BLZF1, TLR4, AP2B1, TG, ARL4D, BCR, CYP1A1, BACH2, SLC5A6, ADA2, SYNE2, PGF, CRLS1, SLC11A1, SOCS3, IGLL1, TRIM21, DDAH2, GAS6, XPO1, CYCS, IL10RB, CD247, UHRF1, TEC, MDC1, CD55, ALB, PDHA1, MAOA, FGF23, BZW2, PGR, MAPK14, GABPA, MMP3, EIF4B, OPA3, PRKAR1B, PFDN5, CR1, DCAF8, M6PR, RPS20, RPS17, SLPI, TRAF5, CSF3, GATA4, KCNH2, ADI1, FBXO2, RPE65, MECP2, CCHCR1, DHODH, MS4A1, CAMLG, CR2, PALB2, TAP2, TMPRSS11D, GGT1, FLT3, ALOX5, FURIN, PTPRC, PIK3CD, COL4A2, AFP, COL20A1, MBL2, EIF3F, BMP4, TNFSF12, APTX, IL3, CD34, ACTB, H2AC1, MDM2, CD40LG, HYAL1, CFI, SUV39H1, RCAN3, RAD54L, SETDB1, MOV10, POLR2L, DENND2B, TINCR, VEGFC, HP, CHI3L1, H2AC15, LYST, NBAS, SIGLEC5, WARS2, ITK, MMP12, IVNS1ABP, GLI1, PDE4A, RFX5, KLRC1, NME4, TPO, CD40, YWHAE, PAX2, MXRA8, SIKE1, DNMT3B, CXCL12, ENO1, IRF4, RNASE2, SMC6, SP1, IL17RA, IL10RA, POP1, ABL1, AUH, TUBG1, CXCL8, IGBP1, FN1, DDIT4, NR5A2, HGSNAT, MYO5B, PGK2, CPT2, CXCR1, IL9, IMMT, EP300, SDC3, ALDOA, AGER, HYOU1, DCLRE1C, CD244, COL4A5, KCNQ1, LEPR, PCNA, NPM1, SPI1, ZC3H12A, FCMR, SFTPD, FASLG, E2F1, NMB, UNC13D, MAPK8, ZAP70, IL21, IKBKG, NLRP3, TMPO, CHEK2, GYPA, C5AR1, XRCC5, SYNJ1, CALCOCO2, SLC34A3, MCOLN1, CACNA1S, TTF2, IL19, GDAP2, IVL, C11orf65, KLRG1, PPIA, ISG15, TPM3, CSF2, PKD1, TRPM7, FANCL, NT5C1B, CD151, TUSC3, PRKACA, CD163, PTGER1, DOCK8, WRN, NAE1, HIVEP3, IL2RA, DDX20, FPR1, NKX2-1, AVP, ADISSP, PTGDR2, PRR4, SMARCA4, IL6, LEP, IL2, IL1A, SERPINA1, CYBB, RSPH9, IFIH1, FLNA, RSAD2, CD69, F5, CD46, IFNA1, RNASEH1, SCNN1A, SLC34A1, ITGA4, TF, IRF2BP2, DEFB1, XDH, JUN, XRCC6, HLA-DQB1, IL2RB, CCL3, TACR1, VKORC1, EIF2AK2, IL13, UMOD, LAMTOR5, PMPCB, TTN, ICOS, CYP3A4, PIH1D1, ACKR1, ZBTB24, ODC1, CD8A, ADRB2, CFL1, RO60, ORMDL3, CALCA, ATP12A, MTHFSD, EFTUD2, FCGR2A, TAFAZZIN, ATM, TSLP, SIRT1, CUBN, PRKG1, CCR5, MBTPS1, ADA, PSMB8, DNASE1L1, TIMP1, SLAMF6, SLC39A7, VRK2, SPINT2, APOL1, FCHO1, CTLA4, SH3BP5, DNMT3A, FLG, DEDD2, H2AC16, DNM3, SERPINA3, XPA, CD81, SETX, BRAF, TNF, CD79A, GALNT3, KLHL27, SKI, PARP1, IL12A, P2RX7, TNFRSF17, RPGR, SPEN, LCN2, PPP2R5E, SLC34A2, CAT, PPIG, JAK3, MRPL28, ADPRH, FGF10, POLR3C, TLR9, RFXANK, ZCRB1, SSB, XRCC1, ST3GAL4, CCR4, S100A12, CRYAA, GC, XPR1, ATRX, ARCN1, SERPINA7, IL6R, SELE, STXBP2, IL12B, RIPK1, CYP1B1, CCDC40, JAK1, WDR48, DNAH8, MEFV, CBX5, FZD8, HNRNPU, KRT14, ACSL4, ACADM, FKBP1A, VCP, H2AC18, CCL11, NDUFA10, YOD1, LRP2, PIK3C2B, CREB1, DNAI1, SLAMF1, SLC20A1, H2AC21, IL10, CCL2, GSTT1, ZBTB25, CCN2, HLA-DMA, NFE2L2, TIMM50, KHDRBS1, WDPCP, KLK1, OGA, OPA1, HRH1, CHCHD3, IKBKB, TCF3, PTGS2, MNAT1, PRKCA, CYP2A6, APOE, CTCF, GPT, S100A8, CCL7, VPS72, CCR7, LRRC8A, CDKN1B, SDHC, INF2, ICAM1, DNA2, DNMT3L, NPTX1, CYP2C19, BCL2, PHYH, METAP2, RAC2, BAG6, CHD7, CTSB, SFTPB, RSPH4A, C1orf162, GNS, ZCCHC3, H2AC13, NOS1, PIK3R1, HMOX1, DNAAF5, STAT3, RAG1, BAX, CD19, GUSB, HSP90AA1, TNFRSF1A, ATRIP, CLDN1, MIF4GD, CACNA1A, LBP, BTK, IGSF8, CSF1, CYSLTR1, POSTN, HGS, POU5F1, H3-7, ARSB, OPRM1, AMPD1, ASZ1, RPLP2, STAT6, BMP2, CD1C, HLA-E, FBXO6, MAN1B1, C4A, BMP7, CARD11, IL27RA, MKRN3, MKRN2, THBD, VAMP7, GPATCH3, DNAH5, FOXN1, NOS3, APOA2, LCK, COL4A3, PNPT1, IL16, C3, CDK2, FCRL4, RYBP
Column: Table4.xlsx-Sheet1-Disease_target

Genes (184): ABL1, TLR9, ADAM17, REN, RNASE2, CHEK1, ALOX15, FKBP1A, MTOR, TOP2A, SETDB1, NOS2, OGA, PTGDR, JUN, CD38, PIK3CA, CHEK2, TPSAB1, LYN, XDH, CCR8, ELANE, DPP4, IL2, WDR5, PLK1, AKT1, PIK3CG, PIK3R1, NOS1, P2RX7, MAOB, TRPV1, CTSB, ADA, GSTP1, AR, MME, KCNH2, HSP90AA1, DNMT1, G6PD, VEGFA, SHH, MDM2, METAP2, ZAP70, FGF2, ADRB2, DNMT3B, BCL2, SLC5A1, KDM1A, MMP1, CXCR2, RORC, PDGFRB, PTGDR2, TTR, CPT2, GBA1, PIM1, PRKCA, SLC2A1, RNASEL, CNR1, SERPINE1, ITGA4, LCK, IKBKE, PRKDC, CYP3A4, EIF2AK2, PGR, MAPK1, PRKCD, BRAF, TPO, MAPKAPK2, ACE, SELE, TNNT2, NR3C1, PDE4A, PCNA, PTGER1, BTK, SGK1, SUV39H1, GLI1, MAPK3, SRC, MMP3, MMP13, MMP12, ICAM1, CCR3, MAN1B1, MMP9, TACR1, HMOX1, KLK1, VCP, TLR4, CDK1, HPRT1, FLT3, MMP8, MPO, TKT, CYP1B1, HRH1, ITGAV, CXCR3, HDAC2, CYP2A6, CXCR1, PTGS2, CYP2C19, HRH2, ALOX5, F2, ITK, FGFR1, MAOA, LTA4H, EZR, SERPINA6, NOS3, OPRM1, TNF, CHRNA7, TYK2, MGMT, ACE2, FYN, CASP3, APP, PTPRC, MALT1, JAK1, ERN1, PRKACA, HSP90AB1, TP53, MAPK8, PTGER3, SELL, EPHX1, GAPDH, CCR4, PARP1, EP300, OPRK1, AHCY, ITGB3, OTC, CDK2, PDGFRA, TGM2, STAT3, EGFR, MYLK, PTGS1, CTSD, CDC25A, CYP2D6, SYK, CACNA2D1, AKT3, DHODH, HLA-A, GSTM1, PNP, MAPK14, CXCR4, EHMT2, LGALS8, XIAP, MCL1, CTSG, HDAC1, JAK3
Column: Table5.xlsx-mix1-IBV-PIK3CD

Genes (187): ZAP70, JAK1, ADA, PLK1, SELL, DPP4, GBA1, PTGS1, CTSD, EGFR, MAN1B1, PTGS2, RNASEL, ITGA4, ITGAV, ERN1, JUN, HDAC2, EHMT2, AKT3, CDK1, NOS1, AR, TKT, TACR1, PRKDC, OGA, REN, CYP3A4, XDH, SUV39H1, FYN, MMP3, TP53, PTGDR, PRKCA, MAOA, MYLK, EZR, C5AR1, PGR, GLB1, HSP90AB1, EIF2AK2, MDM2, OTC, MAPK14, G6PD, ITGAL, CD81, MAPK3, CYP2A6, MMP9, MMP13, CXCR3, MMP1, MCL1, STAT5B, CYP2D6, NOS2, CYP2C19, IL2, NR3C1, CXCR1, ACE2, MGMT, VCP, PTGER3, PTGER1, FKBP1A, PIK3CA, TYK2, TOP2A, MMP8, MAOB, KCNH2, CDK2, FGF2, MAPK1, PIM1, GLI1, BCL2, SYK, TNNT2, SERPINE1, XIAP, STAT3, MPO, ADRB2, FLT3, MMP12, HMOX1, P2RX7, ICAM1, DHODH, MALT1, CHEK1, ITK, CYP1B1, ITGB2, PNP, SELE, RNASE2, ALOX15, APP, MAPK8, ABL1, JAK3, PGF, NOS3, ALK, EP300, SRC, DNMT1, CNR1, ALOX5, SHH, PIK3R1, PRKCD, VEGFA, ELANE, MME, ADAM17, PPIA, PRKG1, CASP3, SERPINA6, CTSB, BRAF, ITGB3, CTSG, PCNA, GSTM1, CFTR, SLC5A1, PRKACA, PLA2G2A, ACE, EPHA2, OPRK1, LGALS8, HPRT1, AHCY, HDAC1, LCK, IKBKE, PDGFRA, GAPDH, KDM1A, CHEK2, GSTP1, RORC, HSP90AA1, DNMT3B, AKT1, CPT2, LTA4H, CXCR2, PIK3CG, CD38, CDC25A, TNF, KLK1, FGFR1, PTGDR2, MAPKAPK2, MTOR, OPRM1, PDE4A, PDGFRB, IKBKB, AHR, SETDB1, GLA, EPHX1, TRPV1, PARP1, HLA-A, TPO, TLR9, TTR, CYSLTR1, CCR3, F2RL1, CHRNA7, F2, TGM2
Column: Table5.xlsx-mix2-IBV-PIK3CD

Genes (37): REN, TP53, SRC, STAT3, EGFR, HDAC1, MMP1, HMOX1, CYP3A4, MPO, NR3C1, BCL2, GAPDH, HSP90AB1, EP300, FGF2, ACE, AKT1, MMP9, CASP3, PTPRC, CXCR4, ACE2, MAPK3, TNF, PDGFRA, APP, MDM2, ICAM1, PTGS2, MTOR, JUN, BTK, IL2, HSP90AA1, TLR4, PRKACA
Column: Table6.xlsx-Core_targets_mix1-name; Table6.xlsx-Core_targets_mix1-shared_name; Table10.xlsx-mix1-name; Table10.xlsx-mix1-shared_name

Genes (183): CTSD, PLK1, CTSG, IL2, SERPINE1, PTGER3, MDM2, SELL, PTGDR, CYP2A6, MCL1, MMP12, ACE, ACE2, GSTP1, TRPV1, OGA, COL18A1, TOP2A, HDAC2, OPRM1, CDK2, LGALS8, OTC, F2, XIAP, SELE, NOS3, HRH2, AR, HSP90AA1, PIK3R1, CYP3A4, TACR1, BTK, MAPK3, PIK3CA, PTPRC, METAP2, MTOR, NR3C1, DPP4, KDM1A, JAK1, CYP1B1, FGFR1, ADA, G6PD, CNR1, PTGS1, MGMT, FGF2, GBA1, PTGDR2, ERN1, MMP9, CXCR1, ICAM1, PIM1, TNNT2, ITGA4, EP300, HRH1, BRAF, EGFR, TPSAB1, MALT1, REN, XDH, RORC, SETDB1, TLR9, KLK1, MAPK14, MMP1, JUN, ADRB2, HPRT1, CD38, SLC5A1, ALOX15, ITGB3, ADAM17, PNP, CXCR4, ALOX5, PRKCA, DNMT1, DNMT3B, P2RX7, FLT3, STAT3, CDC25A, EPHX1, IKBKE, SERPINA6, MAPKAPK2, TYK2, CHEK1, AKT3, TPO, AHCY, MME, MAPK1, CXCR3, EHMT2, HMOX1, CXCR2, TGM2, TKT, MMP3, PRKDC, GAPDH, MMP8, CHEK2, PIK3CD, LCK, AKT1, CHRNA7, LYN, MMP13, RNASEL, TNF, HSP90AB1, SRC, CCR8, PRKACA, CCR3, CDK1, SYK, SHH, FYN, ITK, MAOB, LTA4H, SGK1, KCNH2, ELANE, FKBP1A, MPO, PARP1, MAOA, NOS1, RNASE2, PCNA, VCP, CACNA2D1, ITGAV, ABL1, SUV39H1, PRKCD, HLA-A, CCR4, PGR, CASP3, SLC2A1, PIK3CG, EZR, HDAC1, DHODH, PDGFRB, APP, EIF2AK2, GSTM1, BCL2, JAK3, GLI1, PTGS2, PTGER1, TLR4, CYP2C19, TP53, MYLK, ZAP70, CTSB, PDGFRA, MAPK8, NOS2, CYP2D6, WDR5, TTR, CPT2, PDE4A
Column: Table6.xlsx-score_mix1-node_name; Table6.xlsx-string_interactions_short_mix1-name; Table6.xlsx-string_interactions_short_mix1-shared_name

Genes (31): HMOX1, TNF, STAT3, CTSB, HSP90AA1, REN, HSP90AB1, SRC, GAPDH, EP300, TP53, ACE2, JUN, MPO, ACE, PTGS2, MTOR, MDM2, EGFR, NR3C1, FGF2, PRKACA, CASP3, BCL2, AKT1, IL2, CYP3A4, ICAM1, MMP9, APP, MAPK3
Column: Table6.xlsx-Core_targets_mix2-name; Table6.xlsx-Core_targets_mix2-shared_name; Table10.xlsx-mxi2-name; Table10.xlsx-mxi2-shared_name

Genes (185): PDE4A, GLB1, PTGER1, ALK, KCNH2, XIAP, CYP2D6, MME, SELE, OGA, MMP12, ERN1, PRKDC, LCK, FKBP1A, HLA-A, EIF2AK2, SERPINA6, VCP, MTOR, MAPKAPK2, CYP3A4, AHR, CDC25A, FGFR1, OTC, PIM1, CCR3, ALOX15, AR, CDK1, XDH, CXCR2, APP, NOS2, PARP1, MCL1, STAT3, LGALS8, F2, MMP9, PRKCA, TKT, PCNA, ITGAL, SLC5A1, CASP3, MDM2, CXCR1, MMP3, TNNT2, MAPK8, PIK3R1, MALT1, KLK1, NR3C1, F2RL1, DNMT3B, PGR, AHCY, ADAM17, PTGDR2, PRKACA, PLA2G2A, AKT1, PIK3CD, SUV39H1, CTSD, ABL1, PIK3CA, ALOX5, PTGDR, RORC, ITGA4, HSP90AB1, ICAM1, TYK2, PDGFRA, COL18A1, CD38, PTGS1, EPHX1, STAT5B, REN, P2RX7, GLA, TTR, ADRB2, CHEK1, DNMT1, ITK, ACE2, JAK3, HSP90AA1, TRPV1, MAOB, CHEK2, CTSB, PGF, LTA4H, PDGFRB, EPHA2, ADA, EGFR, HDAC2, AKT3, G6PD, ITGB2, IL2, SERPINE1, PTGER3, DPP4, MYLK, OPRM1, ELANE, FYN, PIK3CG, CFTR, IKBKB, EP300, RNASEL, ITGAV, CYP2C19, CTSG, GSTM1, GAPDH, NOS3, PRKCD, MMP8, MGMT, TACR1, NOS1, SHH, MAPK14, TPO, PPIA, C5AR1, PLK1, HPRT1, MMP1, CYP2A6, JAK1, TP53, ZAP70, GBA1, EZR, FGF2, RNASE2, DHODH, HDAC1, CXCR3, HMOX1, BCL2, BRAF, GLI1, SRC, CNR1, CDK2, MAPK3, TGM2, CHRNA7, PNP, TNF, KDM1A, PTGS2, ITGB3, MPO, SYK, MAPK1, CYP1B1, IKBKE, FLT3, TLR9, GSTP1, CD81, JUN, TOP2A, EHMT2, SELL, SETDB1, MMP13, MAOA, CYSLTR1, PRKG1, ACE
Column: Table6.xlsx-score_mix2-node_name; Table6.xlsx-string_interactions_short_mix2-name; Table6.xlsx-string_interactions_short_mix2-shared_name

Genes (185): PTPRC, HDAC2, REN, TGM2, ITGAV, G6PD, ICAM1, KCNH2, VEGFA, CYP2C19, MAPK1, PTGDR, CDC25A, HPRT1, SELL, CXCR1, MMP8, KDM1A, PIK3CD, PTGER3, BRAF, CXCR2, SLC2A1, SERPINA6, ABL1, STAT3, EP300, OGA, PRKACA, ADAM17, ADA, NOS1, RORC, TPO, FGFR1, ITGB3, MMP12, MMP1, OPRM1, MAPKAPK2, JAK3, TNNT2, MYLK, PTGS1, METAP2, LGALS8, EPHX1, MAPK8, TNF, TP53, CXCR3, CYP2A6, MALT1, DNMT3B, DHODH, PARP1, CCR4, RNASEL, BCL2, DNMT1, CYP2D6, PLK1, PTGS2, CTSB, MMP13, NOS2, CD38, PGR, PTGDR2, BTK, SRC, SELE, P2RX7, CASP3, ALOX5, SERPINE1, LYN, ERN1, ZAP70, CYP3A4, IL2, CHEK2, IKBKE, XIAP, RNASE2, SLC5A1, TYK2, HRH2, CHEK1, GSTM1, CNR1, SUV39H1, MAPK14, AKT3, CYP1B1, MTOR, OTC, CPT2, XDH, APP, SETDB1, PCNA, PDGFRB, FGF2, PIM1, PRKCD, MAPK3, ITK, MCL1, SGK1, PRKCA, CDK2, EGFR, EZR, F2, CCR8, HMOX1, CXCR4, PIK3CA, ADRB2, MAOB, EIF2AK2, HSP90AB1, PIK3CG, TLR9, JAK1, CTSG, FYN, FKBP1A, GAPDH, CCR3, HSP90AA1, FLT3, MGMT, DPP4, TACR1, SYK, HLA-A, WDR5, LCK, TTR, MMP3, CTSD, TRPV1, OPRK1, TOP2A, MAN1B1, TPSAB1, HDAC1, GBA1, NOS3, PTGER1, NR3C1, HRH1, GLI1, ACE, ACE2, ELANE, CDK1, AKT1, MDM2, MME, MAOA, PNP, GSTP1, LTA4H, SHH, PDE4A, CACNA2D1, TLR4, PRKDC, CHRNA7, PDGFRA, PIK3R1, EHMT2, ITGA4, AHCY, MPO, VCP, JUN, ALOX15, MMP9, AR, TKT, KLK1
Column: Table7.xlsx-Annotation_mix1-MyList; Table7.xlsx-Annotation_mix1-Gene_Symbol

Genes (188): ACE, RNASE2, RORC, STAT3, PDGFRB, LTA4H, SELE, EZR, CXCR3, TNNT2, MMP13, SRC, MMP8, MDM2, STAT5B, AHCY, SETDB1, PRKDC, ITGB3, PLK1, JAK3, MAPK1, MAPKAPK2, CYP2D6, CHRNA7, CASP3, TRPV1, FYN, EPHX1, ERN1, ITK, MMP9, CFTR, IKBKE, ACE2, TKT, FGF2, DHODH, XIAP, MAOB, TTR, HPRT1, PTGS2, SUV39H1, LCK, OPRM1, PCNA, PIK3R1, FKBP1A, MYLK, GAPDH, MAN1B1, TPO, VEGFA, PTGDR, SYK, IKBKB, AHR, ITGAL, PRKACA, NOS3, SERPINE1, GBA1, SLC5A1, PARP1, PDE4A, PTGER1, ALOX5, GLB1, TNF, MMP3, PRKCA, BRAF, DNMT1, MALT1, IL2, REN, KCNH2, NR3C1, GLI1, CYSLTR1, EIF2AK2, FGFR1, CDK2, JAK1, RNASEL, NOS2, CD38, C5AR1, ADRB2, CHEK2, ELANE, MAPK3, MMP1, HDAC2, PTGDR2, CPT2, KDM1A, CD81, CXCR1, PPIA, NOS1, MAOA, MAPK8, HSP90AB1, ZAP70, CTSD, ALK, PTGS1, TOP2A, HSP90AA1, OTC, AR, GSTP1, JUN, MAPK14, PIK3CD, OPRK1, HMOX1, PRKCD, HLA-A, FLT3, MPO, CTSG, PIK3CA, CNR1, TLR9, TGM2, F2RL1, CYP2A6, XDH, PLA2G2A, ADA, TACR1, ITGB2, DNMT3B, PIM1, BCL2, EHMT2, SHH, G6PD, EGFR, PGF, ITGA4, LGALS8, PDGFRA, GLA, ALOX15, PIK3CG, APP, CYP2C19, SELL, P2RX7, KLK1, MGMT, MMP12, ABL1, CYP1B1, CTSB, CCR3, CHEK1, F2, PNP, CDC25A, OGA, PGR, GSTM1, SERPINA6, TYK2, CDK1, TP53, MME, MTOR, ADAM17, AKT1, DPP4, ITGAV, MCL1, CXCR2, AKT3, EP300, HDAC1, PRKG1, PTGER3, VCP, ICAM1, EPHA2, CYP3A4
Column: Table7.xlsx-Annotation_mix2-MyList; Table7.xlsx-Annotation_mix2-Gene_Symbol

Genes (102): AKT1, SETDB1, TYK2, ICAM1, CDK1, BTK, HDAC2, CCR8, BCL2, CCR3, TKT, ADAM17, PIK3R1, PDGFRA, DNMT3B, PDGFRB, ITGB3, LYN, HSP90AA1, CXCR1, PTGDR2, EPHX1, FYN, STAT3, TNF, VCP, LCK, TOP2A, WDR5, CHEK1, FGF2, PARP1, HLA-A, PCNA, ITK, CYP3A4, MTOR, PRKDC, PIK3CD, PIK3CG, SUV39H1, MAPK1, CYP1B1, MAOA, PTPRC, CCR4, MCL1, SRC, OPRM1, MAPK14, APP, PRKCD, CDK2, PRKCA, VEGFA, MAPK8, AHCY, JAK1, HDAC1, ZAP70, CYP2A6, CTSB, PRKACA, PTGER3, TLR4, GSTM1, TP53, BRAF, EIF2AK2, ITGAV, HSP90AB1, JUN, CYP2C19, MDM2, NR3C1, MMP9, CNR1, ACE2, EP300, FLT3, CXCR2, FGFR1, MMP12, PIK3CA, JAK3, CXCR4, AR, MAOB, ABL1, PGR, NOS2, OPRK1, FKBP1A, EGFR, IL2, CDC25A, SYK, CXCR3, KDM1A, EHMT2, AKT3, MAPK3
Column: Table9.xlsx-MCODE_mix1-Symbol

Genes (98): APP, HDAC2, ITGAV, PCNA, PIK3CA, TOP2A, CDK1, ABL1, CXCR3, EIF2AK2, TP53, CXCR2, PRKDC, PDGFRA, ALOX15, PIK3CD, MDM2, AKT1, PGR, EPHA2, AKT3, BCL2, AR, EPHX1, TYK2, CYP2C19, CHEK2, HSP90AA1, MCL1, MTOR, PIK3CG, SRC, NOS2, PARP1, PRKACA, MAPK1, FYN, MAPK3, PTGS1, SETDB1, FGF2, CHEK1, AHCY, ZAP70, CNR1, CXCR1, ACE2, PRKCD, EP300, IL2, MAPK14, DNMT3B, JAK3, PIK3R1, ITK, PGF, CCR3, GAPDH, MAPK8, VCP, STAT5B, CDK2, IKBKB, PTGER3, ALOX5, EGFR, C5AR1, STAT3, SUV39H1, TNF, ADAM17, TKT, CYP1B1, PTGDR2, PLK1, PDGFRB, LCK, SYK, ALK, HDAC1, EHMT2, FGFR1, GSTM1, CDC25A, KDM1A, CYP2A6, JAK1, ITGB3, HSP90AB1, CYP3A4, G6PD, OPRK1, BRAF, JUN, OPRM1, VEGFA, NR3C1, PRKCA
Column: Table9.xlsx-MCODE_mix2-Symbol

Paper: PMC12367666 (part 3 of 3)
